Gene lists read by software from the paper's tables and supplementary files (Rummagene). Names were converted to human gene symbols, whatever the organism studied; row order is not kept.

Genes (325): A1BG, A2M, ABI3BP, ACTB, ACTN1, ADAMDEC1, ADAMTS13, ADAMTSL4, ADIPOQ, AFM, AGT, AHSG, ALB, ALCAM, ALDOA, ALDOB, AMBP, AMIGO2, ANG, ANGPTL3, ANGPTL6, ANPEP, ANTXR2, AOC3, APCS, APMAP, APOA1, APOA2, APOA4, APOB, APOC1, APOC2, APOC3, APOC4, APOD, APOE, APOF, APOH, APOL1, APOM, ARFIP1, ATRN, AZGP1, B2M, B3GNT2, BCHE, BLVRB, BST1, BTD, C1QA, C1QB, C1QC, C1R, C1RL, C1S, C2, C3, C4A, C4B, C4BPA, C4BPB, C5, C6, C7, C8A, C8B, C8G, C9, CA1, CA2, CACNA2D1, CADM1, CAMP, CAT, CD14, CD163, CD44, CD5L, CD93, CDH1, CDH13, CDH5, CDKL3, CELA2A, CETP, CFB, CFD, CFH, CFHR1, CFHR3, CFHR4, CFHR5, CFI, CFP, CHL1, CLEC3B, CLU, CNDP1, CNTN1, COL6A3, COLEC10, COLEC11, COMP, CP, CPB2, CPN1, CPN2, CRISP3, CRTAC1, CSF1R, CST3, CTBS, CTSD, DBH, DCD, DEFA1, DPP4, ECM1, EFEMP1, ENG, ENO1, ENPP2, F10, F11, F12, F13A1, F13B, F2, F5, F7, F9, FBLN1, FBLN5, FCGBP, FCGR3A, FCN2, FCN3, FERMT3, FETUB, FGA, FGB, FGG, FGL1, FLNA, FLT4, FN1, FUCA1, GALE, GAPDH, GC, GGH, GNPTG, GP1BA, GPLD1, GPX3, GSN, GSR, HABP2, HBA1, HBB, HBD, HGFAC, HP, HPR, HPX, HRG, HRNR, HSP90B1, HSPA5, HSPA8, HSPG2, ICAM1, ICAM2, ICAM3, ICOSLG, IGF2, IGF2R, IGFALS, IGFBP2, IGFBP3, IGFBP4, IGFBP5, IGFBP6, IGLL5, IL1RAP, INHBC, ISLR, ITFG1, ITGA2B, ITGB3, ITIH1, ITIH2, ITIH3, ITIH4, ITLN1, JCHAIN, KLKB1, KNG1, KRT1, KRT10, KRT13, KRT14, KRT2, KRT5, KRT6A, KRT6B, KRT86, KRT9, LAMP1, LAMP2, LBP, LCAT, LCP1, LDHA, LDHB, LGALS3BP, LILRB5, LPA, LRG1, LRP1, LTF, LUM, LYVE1, LYZ, MAN1A1, MAN2A1, MARCO, MASP1, MASP2, MBL2, MCAM, MINPP1, MMP2, MRC1, MSN, MST1, NAGLU, NCAM2, NEO1, NRP1, OAF, OLFM1, ORM1, ORM2, OSMR, PA2G4, PCOLCE, PCSK9, PCYOX1, PEPD, PF4, PFN1, PGLYRP2, PI16, PIGR, PKM, PLA2G7, PLG, PLTP, PLXDC2, PON1, PON3, PPBP, PRDX1, PRDX2, PRDX6, PRG2, PRG4, PROC, PROCR, PROS1, PROZ, PSAP, PTGDS, PTPRG, PTPRJ, PZP, QSOX1, RARRES2, RBP4, RECK, RNASE1, S100A8, S100A9, SAA1, SAA4, SELENOP, SELL, SEMA4B, SERPINA1, SERPINA10, SERPINA3, SERPINA4, SERPINA5, SERPINA6, SERPINA7, SERPINC1, SERPIND1, SERPINF1, SERPINF2, SERPING1, SHBG, SLC4A1, SOD3, SPARCL1, SPP2, TAGLN2, TF, TFRC, TGFBI, THBS1, THBS4, TIMP1, TK2, TLN1, TNXB, TTR, TUBA1B, UBB, VASN, VCAM1, VCL, VTN, VWF, YWHAE
Column: 12931_2025_3250_MOESM2_ESM.xlsx-Sheet1-Unnamed_1

Genes (222): A1BG, A2M, ABI3BP, ACTN1, ADAMDEC1, ADAMTS13, ADAMTSL4, ADIPOQ, AGT, AHSG, ALB, ALCAM, ALDOA, AMBP, AMIGO2, ANGPTL3, ANGPTL6, ANPEP, ANTXR2, AOC3, APCS, APOA2, APOA4, APOB, APOC4, APOD, APOF, APOH, APOM, ATRN, AZGP1, B2M, BLVRB, BTD, C1QB, C1QC, C1R, C1S, C2, C4BPA, C4BPB, C5, C6, C7, C8A, C8B, C8G, C9, CA1, CACNA2D1, CADM1, CAMP, CAT, CD14, CD163, CD93, CDH1, CDH13, CDKL3, CELA2A, CETP, CFB, CFD, CFH, CFHR3, CFHR5, CFI, CFP, CHL1, CLEC3B, CLU, CNTN1, COLEC10, COLEC11, COMP, CP, CPB2, CPN1, CPN2, CSF1R, CST3, CTBS, CTSD, DCD, DEFA1, DPP4, ECM1, EFEMP1, ENG, ENPP2, F10, F12, F13A1, F13B, F2, F5, F7, F9, FCGR3A, FCN2, FCN3, FERMT3, FETUB, FLT4, FUCA1, GALE, GNPTG, GP1BA, GPLD1, GPX3, GSN, GSR, HABP2, HBA1, HBD, HGFAC, HPR, HPX, HRNR, HSP90B1, HSPA5, HSPA8, ICAM1, ICAM2, IGF2R, IGFALS, IGFBP4, IGFBP5, IGFBP6, IGLL5, IL1RAP, ITGB3, ITIH1, ITIH2, ITIH3, ITIH4, JCHAIN, KLKB1, KNG1, KRT1, KRT10, KRT13, KRT14, KRT2, KRT5, KRT6A, KRT6B, KRT86, KRT9, LBP, LCAT, LDHA, LDHB, LGALS3BP, LILRB5, LRG1, LUM, LYVE1, LYZ, MAN1A1, MAN2A1, MARCO, MASP2, MCAM, MINPP1, MMP2, MRC1, MSN, MST1, NAGLU, NCAM2, OLFM1, OSMR, PA2G4, PCOLCE, PCSK9, PCYOX1, PF4, PFN1, PGLYRP2, PKM, PLG, PLXDC2, PON3, PRDX6, PRG2, PROC, PROS1, PSAP, PTPRJ, QSOX1, RARRES2, RBP4, RNASE1, S100A9, SAA4, SELENOP, SELL, SEMA4B, SERPINA10, SERPINA3, SERPINA6, SERPINC1, SERPINF1, SERPINF2, SERPING1, SHBG, SOD3, TAGLN2, TFRC, TGFBI, THBS4, TIMP1, TK2, TLN1, TNXB, TUBA1B, UBB, VASN, VCL, VTN, YWHAE
Column: 12931_2025_3250_MOESM3_ESM.xlsx-Table_S1-Table_S2_Siganture_proteins_with_baseline_information_adjusted_by_univariate_logistic_regression

Genes (78): ACTB, ACTN1, ALDOA, ALDOB, ANG, ANPEP, ANTXR2, APCS, C1RL, CA2, CDH1, CDH5, CDKL3, CHL1, COL6A3, CRTAC1, CSF1R, CST3, CTBS, EFEMP1, ENO1, F13A1, F13B, F5, F7, FCGR3A, FERMT3, FGL1, FLNA, GAPDH, GP1BA, HSP90B1, HSPA5, HSPA8, HSPG2, ICAM3, ICOSLG, IGF2, ISLR, ITGA2B, ITGB3, ITIH3, LBP, LDHA, LDHB, LRP1, MAN1A1, MCAM, MMP2, MSN, MST1, NAGLU, OSMR, PCOLCE, PEPD, PF4, PFN1, PI16, PKM, PLXDC2, PPBP, PRDX6, QSOX1, RBP4, SELENOP, SHBG, SPARCL1, TAGLN2, TFRC, THBS1, TIMP1, TLN1, TNXB, TUBA1B, UBB, VCAM1, VCL, YWHAE
Column: 12931_2025_3250_MOESM5_ESM.xlsx-Table_S3-Table_S4_Differentially_expressed_proteins_between_SNF_cluster_1_and_cluster_2

Paper: PMC12039082
